Paper: PMC8904843
Source: Rummagene, which extracts columns of genes from supplementary tables. Genes are given as human symbols even where the study used another organism, and not in the table's order.

Column: 42003_2022_3117_MOESM7_ESM.xlsx-RFSS_profile_correlations-Gene; 42003_2022_3117_MOESM7_ESM.xlsx-RFSS_profile_correlations-Gene_1; 42003_2022_3117_MOESM7_ESM.xlsx-RFS_profile_cluster_DE-gene
Caption: sequencing data available for the same TARGET samples. Of the methylation markers, 71.7 and **5**  Supplementary Data 5
Genes (208): ABCB5, ABL2, ADAM12, ADAMTS12, ADAMTS14, ADGRD1, AGAP1, AGPAT3, AHCYL1, AK4, AMPD1, ANGPT1, ANKRD24, ANO6, ANP32A, AOAH, ARHGAP10, ARHGAP24, ARHGEF7, ARID5B, ASAP1, ASIC2, ATF5, ATG5, ATL2, AUTS2, BABAM2, BLNK, BMP8A, C10orf71, C1orf87, C2CD4D, CACNA1E, CD1C, CD244, CD86, CD9, CDC20B, CDC42EP3, CDH6, CDYL, CELF2, CELSR1, CENPS, CHRM3, COL11A2, COL22A1, CORT, COX19, CPEB3, CPQ, CRTAP, CRYBG1, CUX1, DAAM2, DAP, DCLK2, DDAH1, DEFA5, DEGS1, DHDDS, DIO3, DIPK1A, DLG4, DLX2, DLX4, DPYSL3, DST, EIF3H, ETS1, FAM20A, FBXW12, FCRL3, FCRL5, FKBP11, FOXG1, GAB4, GABRR2, GALNT14, GALNT7, GIPC2, GLI2, GNA12, GPC2, GRID2, GRM8, H2AC13, H2BC12, H3C12, H4C4, H4C9, HAPLN1, HDAC4, HLA-DOB, HNRNPU, HOXA6, HOXD10, ICA1, IFFO2, IGF1, IGF2BP3, IL36R, IL4I1, ILRUN, INPP5A, INTS6, ITGB1BP1, ITLN1, ITLN2, KCNA1, KCNAB3, KCNIP4, KCTD12, KLF11, KLHL35, LNX1, LRP12, LRRFIP2, LTBP1, MAP3K7CL, MCF2L, MECOM, MEF2C, MEIS1, MREG, MRPL28, MYOM2, NDUFAF6, NFATC1, NHEJ1, NINJ2, NREP, NUP62, NUTF2, NXN, OPN3, OR51G1, OSBPL9, OSR2, PDE7B, PDGFRA, PEX14, PEX19, PITX2, PNOC, POLK, PPM1L, PRKCA, PRR15, PTN, PTPRM, RAB1A, RBM34, RCCD1, RCL1, RELL1, RERE, RGS12, RNH1, RPLP1, RREB1, SASH1, SDK1, SFT2D1, SGMS2, SH3BP5, SH3RF3, SIRT6, SKI, SKIDA1, SLAMF1, SLC10A4, SLC12A6, SLC27A3, SLC4A7, SLC8A3, SLC9D1, SLTM, SMCO4, SPRED2, SPRR2A, ST8SIA1, STARD13, STK40, SUGCT, SYK, TBCD, TCF23, TFAP2E, TMEM131, TNFSF4, TPK1, TRAF3IP2, TRIM58, TRPM1, TSPAN12, TTC23L, WDR49, WNT16, WWOX, WWTR1, YAP1, ZBTB40, ZNF750, ZNF783, ZNF814, ZSCAN10, ZSCAN16

Column: 42003_2022_3117_MOESM7_ESM.xlsx-CR_profile_correlations-Gene; 42003_2022_3117_MOESM7_ESM.xlsx-CR_profile_correlations-Gene_1; 42003_2022_3117_MOESM7_ESM.xlsx-CR_profile_cluster_DE-gene
Caption: sequencing data available for the same TARGET samples. Of the methylation markers, 71.7 and **5**  Supplementary Data 5
Genes (136): ADAMTSL3, ADARB2, AICDA, ALLC, ANK1, APBA2, BLK, BNC1, BRSK2, C17orf67, C1orf146, CACNG5, CAMK2B, CAPN2, CARD11, CCDC110, CDH4, CELF4, CFAP61, CHST8, CLDN10, CLEC14A, CNGA3, COL23A1, CRTAC1, CSNK2A3, CUX2, DAB1, DACH1, DLC1, DLGAP3, DLK1, DNAH17, DNAJC5G, DYNLT5, ENTREP2, EXOC1, F10, FAM209A, FGF12, FGF23, GAB4, GAL, GALNT18, GALNT9, GCNT3, GCNT7, GFRA1, GLB1L2, GPLD1, GPX5, GPX6, GRHL2, GRIN2A, HOOK1, IGF2BP1, IQSEC1, IQSEC3, ITGB2, ITIH5, JAKMIP1, KCNA10, KCNG2, KCNT1, KLF17, KNDC1, KRT31, KRT37, KRTAP10-1, LHX8, MAPK4, MCF2L, MEGF11, MFAP5, MSLN, MUC2, MUC4, NAA60, NALF1, NANOGNB, NMNAT2, NMU, NTF3, NTN1, OCA2, ONECUT2, OR3A1, PAX5, PCDHB7, PDE10A, PIK3R6, PROM1, PROM2, PTPRN2, RASGEF1C, RBFOX3, RBPMS, RIPOR2, RNF220, RPS6KA2, RTL1, SDK1, SEL1L3, SERPINA6, SFRP1, SH3GL3, SHANK2, SLC24A3, SLC24A4, SLC34A2, SLC45A1, SLC5A9, SLCO5A1, SORCS2, SOX17, SSC4D, ST6GAL1, SUN5, TAC1, TAFA2, TBX5, TERT, TFAP2C, TNR, TNXB, TRIM40, TSNARE1, TSPEAR, UBXN10, VSTM2A, WNT5A, ZFP2, ZFP57, ZNF311, ZNF597, ZP3

Column: 42003_2022_3117_MOESM7_ESM.xlsx-RFS_profile_cluster_DE-symbol
Caption: sequencing data available for the same TARGET samples. Of the methylation markers, 71.7 and **5**  Supplementary Data 5
Genes (141): ABL2, ADAMTS14, ADGRD1, AGPAT3, AK4, AMPD1, ANGPT1, ANKRD24, ANO6, ANP32A, AOAH, ARHGAP24, ARID5B, ATL2, AUTS2, BABAM2, BLNK, BMP8A, C1orf87, CACNA1E, CD244, CD86, CD9, CDC20B, CDC42EP3, CDYL, CELF2, CELSR1, CHRM3, COL11A2, COL22A1, CORT, CPEB3, CPQ, CRTAP, CRYBG1, CUX1, DAP, DDAH1, DEGS1, DHDDS, DIO3, DLG4, DLX2, DLX4, DPYSL3, EIF3H, FBXW12, FCRL3, FKBP11, FOXG1, GALNT14, GALNT7, GIPC2, GLI2, GRID2, GRM8, H2AC13, H2BC12, H3C12, H4C9, HAPLN1, HNRNPU, HOXA6, HOXD10, IFFO2, IGF1, IGF2BP3, IL36R, IL4I1, INPP5A, INTS6, ITLN1, ITLN2, KLHL35, LNX1, LTBP1, MECOM, MEF2C, MEIS1, MREG, MYOM2, NDUFAF6, NFATC1, NHEJ1, NREP, NUP62, NXN, OPN3, OR51G1, OSBPL9, OSR2, PDE7B, PDGFRA, PEX14, PEX19, PNOC, POLK, PPM1L, PRR15, PTN, PTPRM, RBM34, RCL1, RERE, RGS12, RREB1, SASH1, SFT2D1, SGMS2, SH3BP5, SH3RF3, SIRT6, SKI, SKIDA1, SLC10A4, SLC27A3, SLC4A7, SLC8A3, SLTM, SMCO4, SPRED2, SPRR2A, STK40, SUGCT, SYK, TCF23, TFAP2E, TNFSF4, TPK1, TRAF3IP2, TRIM58, TRPM1, TSPAN12, WDR49, WNT16, YAP1, ZBTB40, ZNF750, ZSCAN10, ZSCAN16

Column: 42003_2022_3117_MOESM7_ESM.xlsx-CR_profile_cluster_DE-symbol
Caption: sequencing data available for the same TARGET samples. Of the methylation markers, 71.7 and **5**  Supplementary Data 5
Genes (53): ALLC, APBA2, BNC1, CAMK2B, CCDC110, CHST8, CLDN10, CNGA3, COL23A1, CRTAC1, DLK1, DYNLT5, ENTREP2, GAL, GALNT18, GALNT9, GFRA1, GLB1L2, HOOK1, IQSEC3, KLF17, KNDC1, KRT31, KRT37, MAPK4, MCF2L, MFAP5, NANOGNB, NMNAT2, NTN1, OCA2, ONECUT2, PROM2, RBPMS, RTL1, SDK1, SEL1L3, SFRP1, SH3GL3, SHANK2, SLC24A3, SORCS2, SSC4D, ST6GAL1, TAC1, TBX5, TERT, TFAP2C, UBXN10, VSTM2A, WNT5A, ZFP2, ZNF311

Column: 42003_2022_3117_MOESM7_ESM.xlsx-Global_profile_cluster_DE-symbol
Caption: sequencing data available for the same TARGET samples. Of the methylation markers, 71.7 and **5**  Supplementary Data 5
Genes (787): AADACL2, ABCA13, ABCA8, ACKR1, ACOX2, ACVR1C, ADAM11, ADAMTS13, ADAMTS3, ADCY2, ADCY5, ADD2, ADGRB1, ADGRG2, ADIRF, ADORA1, ADRA1D, ADRA2C, AK5, AKR1C1, AKR1C2, AKR1C3, ALDH5A1, ALLC, ALX3, AMBN, AMIGO3, AMY1C, ANGPTL5, ANK2, ANKRD24, ANKRD29, ANKRD30BL, ANKRD65, ANO3, ANOS1, ANXA10, AP1M2, APBA2, APOBEC3B, APOBEC3D, APOD, AQP12B, ARHGEF35, ARHGEF4, ARHGEF5, ARK2C, ARMCX2, ARPP21, ART5, ASCL2, ASPG, ASPNAT, ATOH7, ATP2B3, BARX2, BBOX1, BCL11A, BECN2, BEX2, BNC1, BOC, BPIFB4, C10orf90, C11orf21, C19orf81, C2CD4C, C5orf58, CABP1, CABP4, CABYR, CACNA1B, CACNA2D2, CACNG8, CALHM3, CAP2, CBFA2T3, CCDC110, CCDC116, CCDC172, CCDC8, CCL14, CCL24, CCND1, CCND2, CD1A, CD1C, CD207, CDA, CDC42EP5, CDC50B, CDCA7L, CDH12, CDH22, CDH8, CDHR1, CDK5R2, CDS1, CDX2, CERS4, CFAP300, CFAP45, CFAP46, CFAP90, CFAP96, CFAP99, CFHR4, CHAD, CHODL, CHRNA7, CHRNE, CHST8, CILP2, CIMAP1D, CIMAP3, CIMIP2C, CLDN1, CLDN23, CLDN34, CLEC2L, CLIP4, CLSTN2, CMA1, CMBL, CNFN, CNGA3, CNGB3, CNIH2, CNNM1, COL23A1, COL26A1, COL8A2, COX7A1, CPA4, CPAMD8, CPB1, CPLX1, CPXM2, CPZ, CRABP1, CRACDL, CRHR1, CRTAC1, CSAG1, CSMD1, CSTA, CT47A11, CT47A12, CT47B1, CT83, CTAG1A, CTAG1B, CTAG2, CTAGE6, CTNNA3, CXCL14, CXCL3, CXCR5, CYBA, CYP11A1, CYP19A1, CYP1B1, CYP26C1, CYP2C8, CYP2J2, CYP4F22, CYP4X1, CYP7B1, CYTL1, DAZL, DBNDD1, DCAF4L1, DCAF4L2, DCDC1, DCDC2, DEGS2, DEUP1, DGAT2, DHCR7, DHRS2, DHRS9, DIPK1B, DIPK1C, DIRAS1, DLL1, DMRTB1, DNAJC12, DNASE1L2, DPPA2, DRD1, DSCAML1, DSG2, DTX1, DUOX1, DUOX2, DUOXA1, DUSP15, DUSP2, DUSP9, EBF2, EBF3, ECHDC3, ECRG4, EDA, EDARADD, EFHC2, EFNA5, EGF, EID3, EN2, ENO2, ENO4, ENPP2, EPB41L3, EPHA4, EPHA8, EPHX3, ERBB2, ERVV-2, ESPNL, ETNK2, EXTL1, EYA1, EZHIP, F7, FAM107A, FAM133A, FAM149A, FAM162B, FAM167A, FAM216B, FAM241B, FAM43B, FBLN5, FBXO16, FCER1A, FFAR1, FGF2, FGFBP2, FIBIN, FIGN, FLACC1, FMOD, FMR1NB, FNDC9, FOXA2, FOXE1, FOXL1, FOXS1, FREM1, FRMPD2, FSTL5, FXYD7, FZD2, FZD9, GABRA3, GABRG1, GABRG2, GABRQ, GABRR1, GAGE1, GAGE12J, GAGE2B, GAGE2C, GAL, GALNT12, GALNT14, GALNT9, GALR2, GARIN5A, GAS2, GAS7, GATA4, GATA6, GBGT1, GCSAML, GDF10, GFI1, GFRA3, GFY, GLB1L2, GLIS1, GLT1D1, GLYATL1, GNA14, GNAL, GOLGA8B, GOLGA8M, GOLGA8O, GPR183, GPR27, GPRIN2, GREB1, GRID1, GRIK5, GRIP2, GSTM1, GSTM5, GSX2, GTSF1, H1-2, H1-4, H2AC11, H2AC13, H2AC17, H2BC11, H2BC13, H2BC17, H2BC21, H2BC3, H3C1, H3C10, H3C12, H3C14, H3C2, H4C14, H4C15, H4C5, H4C8, HAS2, HAVCR1, HECW1, HES7, HHIPL1, HMX1, HOOK1, HOXB13, HOXC5, HS3ST2, HS3ST3B1, HSD11B2, HSD17B3, HSFX2, HSPA12B, HSPA1A, HSPA2, HSPB2, HSPB6, HTR1D, IER3, IFITM1, IGF2BP2, IGFBPL1, IL17RD, IL18R1, IL18RAP, IL20RA, IL33, IL34, IL36RN, IL7, INSYN1, INSYN2A, IQSEC3, IRX2, ISL1, ISYNA1, ITLN1, ITM2A, IVL, JAKMIP3, JPH1, KCNA6, KCNC3, KCNE2, KCNH5, KCNIP3, KCNQ5, KHDRBS3, KIF1A, KIF26B, KIF4B, KLF4, KLHL29, KLRC2, KNDC1, KRT12, KRT78, KRT80, LAMA1, LAMP5, LAYN, LCN10, LDOC1, LENEP, LEPR, LGALS7, LHX5, LHX6, LIMS3, LINGO1, LINGO2, LMF1, LMX1B, LOC101059915, LOC102723502, LOC102724197, LOC102724334, LONRF2, LPAR3, LRATD2, LRFN5, LRP4, LRRC18, LRRC3, LRRC4B, LRRC61, LRRC7, LRRIQ4, LRRTM4, LRTM2, LRTM3, LSAMP, LVRN, LXN, LY6D, LY6E, LYPD3, LYPD8, MAB21L3, MAEL, MAGEA1, MAGEA10, MAGEA11, MAGEA12, MAGEA2, MAGEA2B, MAGEA3, MAGEA4, MAGEA6, MAGEA9B, MAGEB1, MAGEB17, MAGEB2, MAGEC1, MAGEC2, MAP3K21, MAP6, MAP7, MAPK4, MAPT, MASP1, MATN3, MCOLN2, MFAP5, MGP, MICOS10-NBL1, MID2, MKRN3, MLC1, MLIP, MOXD1, MPO, MPZL3, MRGPRX3, MSTN, MUC13, MUC15, MYBPC3, MYCN, MYF5, MYH14, MYO16, MYO5B, NAA11, NAALADL1, NAPSA, NDRG2, NDUFC2-KCTD14, NEXMIF, NGFR, NKAIN1, NKAPL, NKD1, NKD2, NKX1-2, NKX2-3, NKX6-1, NME5, NMNAT3, NOS2, NPFFR2, NPR3, NR1I2, NRXN2, NSUN7, NTF4, NTRK2, NUDT10, NXF2, NXF3, OLFM1, OLFM2, OLFML1, ONECUT1, OPN4, OR2A1, OR2A7, OR2AG2, OR2AP1, OSBPL1A, OSM, OSTN, OVCH1, OXER1, OXT, P2RY14, P3H3, PAGE1, PAGE2B, PAGE5, PAH, PALM, PANX2, PAX1, PAX2, PAX9, PCBP3, PCDH7, PCDH9, PCDHA6, PCDHAC2, PCDHB15, PCDHB16, PCDHB6, PCDHB8, PCDHGA1, PCDHGA2, PCDHGA3, PCDHGA4, PCDHGA7, PCDHGB1, PCDHGB3, PCDHGB4, PCDHGC4, PCDHGC5, PCNX2, PCSK1, PDE9A, PDGFRA, PDZD4, PEBP4, PERP, PGAP4, PHACTR3, PHKA1, PHOX2A, PKDCC, PLA1A, PLA2G5, PLAAT1, PLAC9, PLBD1, PLEKHG4B, PLEKHS1, PNMA3, PNMA5, PNMA6A, POTEG, POTEI, POTEM, POU3F3, POU6F2, PPP1R1B, PPP4R3C, PRAC2, PRELP, PRH2, PRIMA1, PRKCQ, PRKCZ, PRL, PRR18, PRSS16, PTPN20, PTPN5, QPRT, RAB11FIP4, RAB36, RAD54B, RAMP1, RAP1GAP2, RARRES2, RASD1, RASEF, RASL12, RBMY1F, RBP1, RCAN2, RDM1, REEP6, REG4, RFPL3, RGN, RGS22, RHCG, RHOD, RHOU, RHPN1, RIMBP2, RIPPLY1, RIPPLY2, RLN2, RNASE10, RNF150, RNF43, ROPN1B, RPL39L, RPS26, RSPH6A, RSPO4, RUNDC3B, S100B, SACK1H, SAMD13, SCGB3A1, SCRG1, SCUBE1, SCUBE2, SDK1, SEMA4B, SEMA6D, SERPING1, SFRP2, SFRP5, SFTPD, SGCG, SH3BGR, SH3GL3, SHANK2, SHC2, SIM2, SIX2, SIX6, SLC12A1, SLC16A11, SLC16A12, SLC1A2, SLC24A3, SLC25A23, SLC25A52, SLC2A14, SLC35D3, SLC4A3, SLC4A8, SLC5A12, SLC6A1, SLC6A11, SLC8A2, SLCO6A1, SLPI, SMIM1, SMIM10L2A, SMIM10L2B, SMIM24, SMN1, SMOC2, SNCB, SNORC, SOAT2, SOHLH2, SORBS1, SORCS1, SORCS2, SOX1, SOX8, SPACA4, SPANXB1, SPANXC, SPANXD, SPANXN1, SPEG, SPMIP9, SPNS2, SPOCD1, SPOCK1, SPON1, SRRM3, SSX1, SSX2, SSX2B, SSX3, SSX4, STRA8, SULT1A1, SYNDIG1, SYNGR1, SYT10, SYT3, SYTL2, TAC3, TAFA3, TAFA5, TBC1D3C, TBX10, TBX3, TBX5, TCEAL5, TCF15, TCP10L, TDRD10, TDRP, TEK, TESC, TEX11, TEX13C, TEX15, TF, TGFA, TGM3, TGM5, THBS4, THPO, THSD4, TIPE3, TLR3, TMCO2, TMEM221, TMEM229A, TMEM31, TMEM63C, TMSB15A, TNNI3, TOX3, TRABD2A, TRABD2B, TRAM1L1, TRIM15, TRIM61, TRIM7, TRNP1, TSHZ2, TSPAN32, TSPO2, TSPOAP1, TSPYL5, TTC9, TTLL2, TUBA3C, TUBA3E, TUBB8, TWIST2, TXNRD3, UBXN10, UCN2, UGT3A2, UPK2, UROC1, USH1C, VANGL2, VCX, VCX2, VCX3A, VCX3B, VPREB3, VSTM2A, VSTM5, WASF3, WFDC13, WFIKKN2, WNK2, WNT1, WNT11, WNT2B, WT1, XAGE1B, XAGE2, XAGE3, YBX2, YBX3, ZDHHC11, ZDHHC11B, ZFP92, ZIC3, ZMYND12, ZNF185, ZNF280B, ZNF311, ZNF391, ZNF423, ZNF488, ZNF516, ZNF662, ZNF679, ZNF732, ZNF853, ZP1
